Gene lists read by software from the paper's tables and supplementary files (Rummagene). Names were converted to human gene symbols, whatever the organism studied; row order is not kept.

Genes (13): APOBEC3F CAV2 CCL22 COTL1 CTSD GAPDH ICAM2 IDO1 NFATC1 NOXA1 RUNX3 TGFB2 WRNIP1
Column: 41598_2025_Article_33862.nxml-Table_1-Gene

Paper: PMC12855974
